Paper: PMC13506324
Gene lists read by software from the paper's tables and supplementary files (Rummagene). Names were converted to human gene symbols, whatever the organism studied; row order is not kept.

Column: 41375_2026_3022_MOESM1_ESM.xlsx-suppltable1-Supplementary_Table1_Genes_covered_on_the_T300_gene_panel
Genes (275): ABCC9 ABL1 ACTG1 AKT1 ANKRD11 ARID1A ARID1B ARID2 ARID5B ARPP21 ASXL1 ATF7IP ATM B2M BCL10 BCL2 BCL6 BCL7A BCOR BCR BIRC3 BLK BMI1 BRAF BRINP3 BRIP1 BTG1 BTK BTLA CALR CARD11 CBL CBLB CCND1 CCND3 CD200 CD274 CD58 CD79A CD79B CDK4 CDKN2A CDKN2B CDKN2C CEBPA CEBPE CHD2 CHEK2 CHUK CIITA CNOT3 CREBBP CRLF2 CSF2RA CSF3R CTBP1 CTBP2 CTCF CTLA4 CUL5 CYLD DAXX DCLRE1C DDX3X DIS3 DKC1 DLC1 DNM2 DNMT1 DNMT3A DNMT3B EBF1 ECT2L EED EGR1 EGR2 ELANE EP300 EPHA7 EPOR ERG ETV6 EZH2 FANCA FANCB FANCC FANCD2 FANCE FANCG FANCI FANCL FAS FAT1 FAT3 FBXW7 FER FGFR3 FLI1 FLT3 FNDC3A FOXP1 FYN G6PC3 GAB2 GATA1 GATA2 GATA3 GCSAM GFI1B GNA13 GNB1 GPRC5A H1-4 H2AC7 H3C4 H4C4 HAX1 HNRNPK HRAS ICOS ID3 IDH1 IDH2 IKZF1 IKZF2 IKZF3 IL7R IRAK1 IRAK4 IRF1 IRF4 IRF7 ITPKB JAK1 JAK2 JAK3 JARID2 KDM4C KDM6A KIT KLHL6 KMT2A KMT2C KRAS LAMB4 LEF1 LRP1B LTB LUC7L2 LYN MALT1 MAP2K1 MAPK1 MAX MDM2 MED12 MEF2B MEF2C MGA MPL MS4A1 MYB MYD88 NBN NCOR1 NCOR2 NF1 NFE2 NFKB1 NFKB2 NFKBIA NFKBIE NOTCH1 NOTCH2 NPM1 NR3C2 NRAS NSD2 NSD3 NT5C2 PAG1 PALB2 PAX5 PDCD1 PDCD1LG2 PDGFRB PEG3 PHF6 PHIP PIGA PIK3CA PIK3CB PIK3CG PIK3R1 PLA2G2D PLCG2 POT1 POU2AF1 PRDM1 PRKCB PTEN PTPN1 PTPN11 RAD21 RAD51C RAG1 RAG2 RASA2 RB1 REL RELA RELB RELN RHOA RIPK1 ROBO1 ROR1 RPL10 RPL5 RUNX1 RUNX2 SAMHD1 SETBP1 SETD2 SF3B1 SGK1 SH2B3 SHH SMAD2 SMC1A SMC3 SMC5 SNX7 SOCS1 SOX5 SP140 SPEN SPIB SRSF1 SRSF2 SRSF7 STAG1 STAG2 STAT1 STAT3 SUZ12 SYK TBL1XR1 TCF3 TENT5C TERT TET1 TET2 TGDS TLR2 TLR9 TNFAIP3 TNFRSF14 TNKS TOX TP53 TRAF3 TRAF6 TYK2 U2AF1 U2AF2 UBR5 USP29 VPREB1 WT1 XPO1 ZAP70 ZMYM2 ZMYM3 ZRSR2

Column: 41375_2026_3022_MOESM1_ESM.xlsx-suppltable5-Supplementary_Table_5_Markers_of_BPDCN
Genes (24): BCL2 CCDC50 CD84 CLEC4C ETV6 GLUL HES6 IGLL1 IKZF1 IL3RA IRAG2 IRF7 LAMP5 LILRB4 MYC NPC1 NUCB2 RUNX2 SPIB STMN1 TCF4 TCL1A UBE2T ZRSR2
